Paper: PMC9023565
Gene lists read by software from the paper's tables and supplementary files (Rummagene). Names were converted to human gene symbols, whatever the organism studied; row order is not kept.

Column: 41419_2022_4848_MOESM1_ESM.docx-0-Well-established_markers
Caption: well-established tumor stem cell markers and potential novel markers are summarized in Supplementary Table **S1**  Supplemental Material
Genes (20): ANPEP, BEX1, BEX2, BMI1, CD24, CD44, CD47, DCLK1, DLK1, HLF, ICAM1, ID3, LGR5, MAEL, NANOG, NCAM1, NT5E, PROM1, SALL4, THY1
